Paper: PMC6428422
Gene lists read by software from the paper's tables and supplementary files (Rummagene). Names were converted to human gene symbols, whatever the organism studied; row order is not kept.

Column: v1.xml-Table_1-Risk_associated_with_HTAD
Genes (23): FBN2, SLC2A10, SMAD2, SMAD3, ARIH1, COL3A1, SKI, TGFB2, FBN1, PRKG1, LTBP3, MYLK, MAT2A, FOXE3, TGFBR2, NOTCH1, FLNA, SMAD4, MFAP5, TGFBR1, HCN4, TGFB3, MYH11
